Paper: PMC9362915 (part 3 of 8)
Gene lists read by software from the paper's tables and supplementary files (Rummagene). Names were converted to human gene symbols, whatever the organism studied; row order is not kept.

Column: pone.0272017.s003.xlsx-Day5_-0_7_Center-PGLYRP2
Caption: to regulate them. A full list of genes for each path is provided in **S3**  Tables of genes in each path of the Adrb2+/+ SMARTS model.(XLSX)  Click here for additional data file
Genes (1110): AAGAB, AAMDC, ABCB6, ABCC5, ABHD11, ABHD8, ABI3, ABTB2, ABTB3, ACAA2, ACAD10, ACAD11, ACAT1, ACOT2, ACP5, ACP6, ACSL1, ACSS2, ACTN2, ACYP1, ADD1, ADGRA3, ADGRB2, ADGRL1, ADI1, ADPGK, ADSS1, AEN, AFAP1, AFF1, AFF3, AGRN, AHDC1, AIG1, AKAP11, AKAP12, AKAP8L, AKT1S1, AKT3, ALAS1, ALDH3B1, ALDH4A1, ALDH6A1, ALG1, ALG2, ALKBH7, ALOX12, AMPD3, ANAPC16, ANGPTL6, ANKRD13B, ANKRD55, ANKS1A, ANPEP, APOBEC1, AQP9, ARC, ARF3, ARF4, ARHGAP23, ARHGAP29, ARHGAP35, ARHGEF1, ARHGEF11, ARHGEF25, ARID2, ARL10, ARL2, ARL5C, ARMC8, ARPC5L, AS3MT, ASCC1, ATAD3A, ATG14, ATG9A, ATP6V0A1, ATP8A1, ATXN10, ATXN2, ATXN7L3B, AVEN, AVPR2, B3GALNT2, BACE1, BAG3, BAHD1, BAMBI, BBS2, BBS9, BCAT2, BCKDHA, BCKDHB, BCL7A, BCL7B, BCL9L, BCOR, BCORL1, BDH1, BEND4, BET1, BICDL1, BID, BLNK, BLOC1S5, BMF, BOLL, BPGM, BPTF, BRAT1, BRPF3, BTBD2, BTBD6, BZW2, C12orf57, CACNA2D4, CACNB1, CAMKK1, CAMSAP1, CANT1, CARD6, CARD9, CARNS1, CASD1, CASP6, CASTOR2, CBARP, CBX2, CBY1, CCDC137, CCDC28B, CCDC88A, CCDC90B, CCDC91, CCL22, CCM2, CCNJL, CD163, CD180, CD2AP, CD320, CD36, CD3G, CD40LG, CD79A, CD79B, CD8B, CD9, CD96, CDC42SE2, CDH24, CDK19, CDK20, CDON, CDR2L, CELSR1, CEP131, CEP164, CEP19, CEP57L1, CEP68, CEP97, CERS6, CFP, CHCHD3, CHCHD6, CHCHD7, CHMP3, CHRNB1, CHRNB2, CHST1, CHTF8, CHURC1, CIC, CKB, CLCN2, CLIP1, CLIP2, CLYBL, CNNM3, CNP, CNST, COA5, COA8, COASY, COL11A2, COL20A1, COL23A1, COLGALT1, COLQ, COMMD9, CORO1A, COX14, COX7A2L, CPM, CPQ, CRACR2A, CREB3L2, CREBL2, CRTC1, CRTC3, CRY2, CSF2RA, CSNK1E, CSNK1G2, CSRNP2, CST3, CSTF2T, CTDSP2, CTNNBL1, CTSG, CTSH, CTTN, CTU1, CUL7, CXCR4, CXCR5, CYB561D1, CYB5A, CYB5R5, CYBB, CYP2S1, D2HGDH, DAND5, DAP, DBP, DCAF11, DCAF4, DCUN1D2, DEGS2, DENND1A, DET1, DEXI, DGCR6, DGKA, DGKD, DMAC1, DNAH8, DNAJA3, DNAJB1, DNAJB14, DNAJB2, DNAJB5, DNAJC27, DNAJC28, DOK3, DPH1, DSTYK, DTWD1, DUSP28, DUSP6, DVL2, DYRK1A, DYRK2, EAF2, EARS2, EBI3, EDC3, EEF1A1, EEF1G, EGLN2, EGR1, EGR2, EHD1, EID2, EID2B, EIF1B, EIPR1, ELMOD3, EMC10, EMC9, EMILIN1, ENC1, ENDOG, ENDOV, ENO3, ENTREP3, EOMES, EPB41, EPC1, EPDR1, EPS15L1, ERCC8, ERF, ERP27, ETNK1, ETS2, ETV3, EVI5L, EXOG, EXOSC5, EXOSC6, F13A1, F2RL1, FAHD1, FAM174B, FAM53B, FAM78A, FAS, FASTKD5, FBXO10, FBXO17, FBXO46, FBXO9, FCGRT, FCHSD2, FCMR, FCRLA, FDX2, FGD2, FGFRL1, FITM2, FKBP11, FLT3, FOCAD, FOXK1, FOXO1, FOXO3, FOXP1, FPGS, FRAT2, FRMD6, FRMD8, FRY, FSCN1, FTO, FUNDC1, FXYD7, FYB1, FYTTD1, GAA, GADD45GIP1, GALNS, GALNT2, GALNT6, GATB, GATD1, GBP2, GDF3, GDPD3, GEMIN4, GFER, GFOD2, GGA2, GGA3, GGT1, GID4, GIT2, GLTP, GLYCTK, GNA12, GNAS, GNB4, GNE, GORASP1, GP5, GPRASP1, GPRASP3, GPSM3, GPT, GRAMD4, GRAP2, GRHPR, GRIFIN, GRK6, GSTK1, GSTM1, GTF2I, GTF2IRD2, GTF3C4, GUCD1, GYS1, H2AC20, H2AZ2, H2BC21, H6PD, HACD1, HACL1, HACL2, HAGH, HARBI1, HCK, HDAC4, HDAC5, HDAC8, HECTD2, HEMGN, HEMK1, HES1, HES6, HEXA, HEY1, HGH1, HIVEP3, HMBOX1, HMG20A, HMGN1, HMGXB3, HPCAL1, HPN, HS1BP3, HSBP1, HSD17B10, HSD17B11, HSD17B8, HSD3B7, HSPBP1, HSPE1, HVCN1, ICAM4, ICE2, ID1, IDUA, IFT172, IFT88, IGFLR1, IGSF23, IKBKB, IKBKE, IKZF1, IKZF2, IL16, IL1B, IL36R, ILF3, INAFM1, INPP5A, INPP5B, INPP5F, INSR, IP6K1, IPO4, IQCB1, IQCC, IRF2BP1, IRF8, IRGM, IRGQ, ISOC1, ITGA6, ITM2A, ITPR2, ITPRIP, IVD, JADE2, JAG2, JMJD4, KAT2A, KAT6B, KAT8, KCNA3, KCNC1, KCNN4, KCTD1, KCTD12, KCTD7, KDM4B, KDM5B, KEAP1, KEL, KHDRBS3, KIF3A, KIF3C, KIF7, KLF13, KLF16, KLHDC2, KLHL22, KLHL25, KLHL3, KMT2C, KNOP1, KRABD3, KRCC1, KREMEN1, KTI12, L2HGDH, LAD1, LAMTOR2, LANCL1, LAPTM4B, LBH, LDB1, LDLRAP1, LENG1, LEPROTL1, LETM2, LGALS9, LHFPL3, LIG4, LIMD2, LIMK1, LIPE, LIPT2, LMAN2L, LMO4, LRATD2, LRP5, LRRC1, LRRC14, LRRC20, LRRC23, LRRC24, LRRC42, LRRC71, LRRC8A, LRRC8B, LRRC8C, LY6K, LY75, LY86, LYRM7, LZTS1, MACROD1, MAN2A2, MAP3K1, MAP3K10, MAP4K4, MAP4K5, MAP7, MARCKS, MAT2A, MBD3, MBD5, MCAT, MCCC2, MCEE, MCFD2, MCOLN3, MCRIP1, MCRIP2, MCUR1, MDC1, MEF2B, MEN1, MEPCE, MESD, METAP1D, METTL13, METTL16, METTL22, METTL8, METTL9, MFSD12, MGAT5, MGRN1, MGST3, MICAL3, MIDN, MIGA1, MINPP1, MIPOL1, MLH3, MOB3A, MOB3B, MOCS1, MON1A, MR1, MRM1, MRM2, MRM3, MRPL30, MRPL34, MRPL38, MRPL49, MRPS6, MRRF, MRTFA, MS4A1, MSL2, MSRA, MSRB2, MTA3, MTMR4, MTO1, MVB12B, MYBBP1A, MYC, MYO1D, N4BP2, NAA25, NAAA, NAGLU, NAIF1, NAPSA, NCKAP5L, NCOA3, NDRG2, NDRG3, NDUFAF4, NDUFB4, NENF, NFAM1, NFE2L1, NFU1, NFYA, NIPA1, NLE1, NME2, NOC2L, NOMO1, NOP10, NOP2, NQO1, NR2C1, NRIP1, NSDHL, NSMCE1, NT5C2, NTHL1, NTPCR, NUAK2, NUCB2, NUDT14, NUDT16, NUMA1, NXPE2, OGFOD3, OLIG3, OOSP1, OPA3, OPTN, ORAI2, ORMDL1, ORMDL3, OTUD1, OTULINL, OXLD1, P4HA1, PACS2, PAM, PAN3, PANK4, PAPSS1, PAQR7, PARP11, PBX2, PCBP1, PCBP3, PCCA, PCED1B, PCGF6, PCP4L1, PCYOX1, PDCD11, PDE3B, PDE5A, PDE6D, PDP2, PDRG1, PDZD4, PECR, PEMT, PEPD, PER2, PET117, PEX10, PEX26, PEX3, PEX6, PFDN5, PFKFB4, PGAM5, PGAP3, PGPEP1L, PHB1, PHC1, PHETA2, PHF10, PHF2, PHF20, PHF23, PHPT1, PHTF2, PIGP, PIGU, PIGW, PIGX, PIK3R3, PIN1, PIP4K2A, PIP5K1B, PIP5K1C, PISD, PJA1, PJA2, PKD1, PLA2G4A, PLCB4, PLCG1, PLCL2, PLD4, PLEKHA6, PLEKHA7, PLEKHG2, PLIN2, PLP1, PLPP6, PLXNA3, POGZ, POLD4, POLR1B, POLR1G, POLR3GL, POLR3H, POMT1, POU6F1, PPA2, PPAN, PPARGC1B, PPDPF, PPIL3, PPM1F, PPM1H, PPM1L, PPP1R10, PPP1R3B, PPP1R3F, PPRC1, PPTC7, PRDM11, PRDM2, PRELID2, PRKACA, PRKACB, PRKCH, PRKD2, PRKD3, PRKRA, PRMT3, PRPF40B, PRPS2, PRR12, PRSS2, PRSS50, PRSS53, PRTN3, PRXL2B, PSAP, PSMG4, PTDSS2, PTGR3, PTPN14, PTPN6, PTPRF, PUM1, PUS3, PUS7, PWP2, PXK, QDPR, QPCT, QTRT2, RAB11FIP1, RAB11FIP3, RAB2B, RAB32, RAB40C, RABAC1, RACK1, RAD23A, RAD52, RAD9B, RAI1, RALB, RALGPS1, RAPGEF4, RASGRF2, RASGRP1, RASSF2, RBBP9, RBMXL1, RCBTB2, RCC1L, RCL1, RCN2, RCOR1, RCOR2, RCSD1, RDH13, RDH14, RELT, RENBP, RETREG3, RETSAT, REXO4, RFTN2, RFX2, RFX7, RHOH, RIC8B, RIGI, RNF114, RNF145, RNF167, RNF38, ROMO1, RORC, RPL12, RPL13, RPL14, RPL15, RPL18, RPL18A, RPL22L1, RPL23, RPL31, RPL32, RPL34, RPL35, RPL35A, RPL36A, RPL37, RPL37A, RPL38, RPL39, RPL6, RPL7, RPL8, RPLP0, RPLP1, RPLP2, RPP38, RPS10, RPS11, RPS14, RPS15, RPS15A, RPS16, RPS19, RPS20, RPS21, RPS24, RPS25, RPS26, RPS3, RPS4X, RPS5, RPS7, RPS8, RPS9, RPSA, RRAGD, RRAS2, RRP9, RSBN1, RTCB, RTL6, RUNX1, RWDD3, S100PBP, S1PR1, SARAF, SASH3, SBK1, SCAMP1, SCAP, SCP2, SCRN2, SDC1, SDHAF3, SEC11A, SEC22C, SELENBP1, SELENOW, SERTAD1, SETD1B, SETD7, SETX, SEZ6L2, SFXN2, SH3BGRL2, SH3TC2, SHISA5, SHPK, SIAH1, SIK1, SIL1, SIPA1L1, SIRT5, SKAP1, SKAP2, SLC11A2, SLC17A9, SLC22A17, SLC25A21, SLC25A27, SLC26A1, SLC26A6, SLC27A1, SLC29A3, SLC35G1, SLC39A11, SLC39A3, SLC40A1, SLC43A1, SLC44A1, SLC44A2, SLC66A2, SLFN5, SLX9, SMAD5, SMC4, SMIM11, SMIM12, SMIM13, SMIM5, SMIM8, SMOX, SMURF1, SMYD3, SNAI1, SNAP47, SNRK, SNX29, SNX30, SNX9, SOCS5, SOS1, SPACA1, SPART, SPATA6, SPEN, SPHK2, SPI1, SPRYD4, SPTBN1, SREBF2, SRPK2, SRSF12, SSBP2, ST3GAL1, ST3GAL3, ST3GAL5, ST8SIA6, STAMBPL1, STARD3, STAT1, STK4, STOML1, STX7, STXBP1, SUFU, SUGP2, SUOX, SUSD1, SV2A, SYNJ2, SYNRG, TADA2B, TAF1C, TAF4B, TANC1, TAPT1, TASOR2, TBC1D19, TBC1D2B, TBC1D8, TBCEL, TBL1X, TCEAL8, TCEANC2, TCF12, TCF20, TCOF1, TCTA, TCTN1, TDRKH, TECPR1, TENT5C, TERF2, TET3, TEX261, TFCP2, TGFBR2, THADA, THAP11, THEM6, THUMPD2, TIAM1, TIMM10, TIMM21, TK2, TLR1, TM7SF2, TMEM106C, TMEM120B, TMEM129, TMEM147, TMEM176A, TMEM18, TMEM185B, TMEM186, TMEM216, TMEM229B, TMEM230, TMEM260, TMEM41A, TMEM42, TMEM59, TMEM60, TMEM80, TNFRSF14, TNFRSF17, TNFRSF1A, TNIK, TNK1, TNS1, TOM1L1, TOM1L2, TP53, TPCN1, TPT1, TRAPPC12, TRAPPC6A, TREML1, TRERF1, TRIM44, TRIM56, TRIM8, TRMT1, TRNP1, TRPC4AP, TSACC, TSEN2, TSNAX, TSPAN13, TSPAN14, TSPAN3, TSPO2, TSR1, TSR2, TTC13, TTC27, TUBA1A, TUBA4A, TUSC1, TUSC3, TUT1, TWF2, TWNK, TXK, TXN2, TXNDC15, UBAC2, UBE2H, UBE2R2, UBE3D, UBL4A, UBOX5, UBTD1, UFSP1, UQCC5, URB1, UROS, USP11, USP21, USP24, USPL1, UTP20, UTP25, UVRAG, VAMP5, VANGL2, VCPIP1, VEGFB, VKORC1, VMAC, VPS13D, VWA5A, WASHC3, WDFY2, WDR4, WDR41, WDR43, WDR46, WDR6, WDR73, WDR74, WDR89, WFIKKN1, WHRN, WIPI1, WIZ, WSCD2, XPC, XYLT2, YEATS2, ZBTB12, ZBTB18, ZBTB38, ZC4H2, ZCCHC12, ZDHHC1, ZDHHC14, ZDHHC9, ZEB1, ZFP1, ZFP30, ZHX2, ZHX3, ZMAT1, ZMYND11, ZMYND8, ZNF260, ZNF512B, ZSCAN10, ZSCAN2, ZXDC, ZYG11B

Column: pone.0272017.s003.xlsx-Day5_-0_7_Top-BBX
Caption: to regulate them. A full list of genes for each path is provided in **S3**  Tables of genes in each path of the Adrb2+/+ SMARTS model.(XLSX)  Click here for additional data file
Genes (1063): AAK1, ABCA7, ABCC1, ABCC10, ABCG1, ABHD1, ABHD16A, ABI1, ABLIM1, ABR, ABTB1, ACADSB, ACAP1, ACAP2, ACBD4, ACOX3, ACP3, ACRBP, ACSS1, ADAMTS10, ADAMTS6, ADAR, ADCK2, ADCK5, ADCY7, ADD3, ADRB2, AFF4, AGAP2, AGTRAP, AMBRA1, ANKHD1, ANKRD12, ANKRD13D, ANKRD23, ANKRD44, ANKS3, ANKZF1, ANTXR2, AOC2, AP3M2, AP5B1, AP5M1, AP5Z1, APBB1IP, APBB3, APC, APOBR, APPL2, AQP3, ARAP1, ARAP2, ARAP3, AREL1, ARFGAP1, ARFRP1, ARHGAP12, ARHGAP15, ARHGAP25, ARHGAP27, ARHGAP30, ARHGAP4, ARHGAP45, ARHGAP9, ARHGEF18, ARHGEF2, ARHGEF3, ARHGEF4, ARID1A, ARID1B, ARID3B, ARID4A, ARID5A, ARID5B, ARL13B, ARL15, ARL4C, ARSA, ASB13, ASB7, ASH1L, ASXL2, ATF3, ATF7, ATF7IP, ATG12, ATG2A, ATOSA, ATOSB, ATP10D, ATP11B, ATP5MG, ATP6AP1, ATRN, ATXN7, AUH, AXIN2, B3GNT2, B4GALNT1, B4GALT1, BACH1, BANP, BAZ2B, BCAS3, BCL11B, BCL2, BCL2L11, BCL6, BICRA, BIN1, BIN2, BIRC6, BLOC1S1, BMAL1, BNIP3L, BORCS5, BRD1, BRF1, BRWD1, BSDC1, BST2, BTBD7, BTG1, BTG2, C1GALT1, C1QA, C1QB, C1QC, CACFD1, CALCOCO1, CALHM6, CAMK1D, CAMSAP2, CAMTA1, CAMTA2, CAPN9, CARD11, CBL, CBX7, CBX8, CCDC117, CCDC125, CCDC142, CCDC166, CCDC88C, CCDC93, CCNG1, CCNL1, CCPG1, CCSAP, CD163L1, CD2, CD226, CD247, CD27, CD302, CD37, CD3D, CD52, CD53, CD69, CD7, CD84, CD8A, CDC14B, CDK13, CDKN1B, CDO1, CDS2, CDYL2, CEBPB, CEP350, CEP95, CFLAR, CHD3, CHD6, CHKA, CHKB, CHMP1B, CHPF2, CHRNA2, CIART, CIB2, CIPC, CISH, CITED2, CKLF, CLCF1, CLCN3, CLCN7, CLEC2D, CLINT1, CLK1, CLK4, CMC1, CNN2, CNNM2, CNOT12, CNPPD1, CPNE1, CREBBP, CREBRF, CREBZF, CRIM1, CRK, CRLF3, CSF1R, CSNK1G1, CSRNP1, CTNS, CTPS2, CTSA, CTSE, CTSO, CTSS, CTXN1, CXCL2, CYBA, CYRIA, CYTH1, CYTH4, DCAF5, DCAF6, DCAF8, DCUN1D3, DDIT3, DDX17, DDX60, DEDD2, DENND1C, DENND4B, DENND4C, DENND6B, DGKQ, DGUOK, DHX57, DHX58, DIDO1, DIP2B, DLG1, DMXL1, DNAJA4, DNAJB4, DNAJB9, DNAJC12, DNAJC16, DNASE1, DNASE1L1, DNM2, DNMBP, DOCK2, DOK2, DOP1A, DOP1B, DPP4, DPY19L3, DRC9, DSE, DTNB, DTX1, DTX3L, DUSP1, DUSP2, DUSP7, DYRK1B, EEIG1, EFR3A, EGFL8, EHHADH, EIF1, EIF4A2, EIF4E3, EIF4EBP3, ELF1, ELK1, ELK4, ELMO2, ELOVL7, ENSA, EPG5, ESCO1, ESYT2, ETFBKMT, ETS1, EVA1B, EVL, EZH1, FAM117A, FAM117B, FAM120AOS, FAM120B, FAM13B, FAM168A, FAM174A, FAM193A, FAM193B, FAM219B, FAM220A, FAM222A, FAM3A, FAM53C, FBF1, FBRS, FBXL12, FBXL20, FBXL4, FBXO28, FBXO32, FBXW4, FCSK, FEM1A, FEZ2, FGD3, FGFR1OP2, FHIT, FLCN, FLI1, FLOT1, FLOT2, FLT3LG, FMO5, FOSB, FOXD2, FOXJ2, FOXN3, FOXO4, FRAT1, FRYL, FXYD5, FYCO1, G0S2, GAB3, GABARAP, GABARAPL2, GABBR1, GADD45A, GALNT10, GALNT11, GANC, GBA2, GBP4, GBP6, GBP7, GCC1, GHRL, GIGYF1, GIGYF2, GIMAP1, GIMAP6, GIMAP7, GIMAP8, GLCCI1, GMFG, GMIP, GNPTG, GOLGB1, GOPC, GPATCH2, GPATCH2L, GPR107, GPR132, GPR146, GPR174, GPR18, GRAMD1A, GRAP, GRINA, GRIPAP1, GSDMD, GSE1, GTPBP2, H2AC25, HAAO, HABP4, HAGHL, HBP1, HCST, HDAC10, HDAC7, HDGFL3, HECA, HECTD3, HELZ2, HERC2, HERC3, HEXD, HEXIM1, HID1, HINT3, HIPK1, HIVEP2, HPGD, HSD11B1, HSH2D, IBA57, IDNK, IER2, IER5, IFFO1, IFI27, IFIT1, IFIT2, IFIT3, IFNAR1, IKBKG, IL10RB, IL17RA, IL18BP, IL2, IL20RB, IL21R, IL27RA, IL2RG, IL7R, ING4, INPP1, INPP5K, IPCEF1, IQCE, IQSEC1, IRF1, IRF2, IRF2BP2, IRF2BPL, IRF7, IRF9, ISG15, ISG20, ITCH, ITM2B, ITPK1, ITPKB, ITPR3, ITSN2, IZUMO4, JAK1, JAKMIP1, JUNB, JUND, KANSL1, KANSL1L, KAT6A, KBTBD11, KCNJ8, KCTD2, KDM3B, KDM6B, KDM7A, KIDINS220, KIF1B, KIF21B, KIF3B, KIFC2, KIZ, KLC4, KLF2, KLF3, KLF4, KLF6, KLHL11, KLHL17, KLHL2, KLHL24, KLHL26, KLHL36, KLHL42, KLHL6, KLHL8, KLK8, KMT2A, KMT2D, KMT5B, L3MBTL3, LACTB2, LATS2, LCMT2, LDLRAD4, LEMD2, LENEP, LENG9, LEPROT, LFNG, LGALS4, LGALS8, LIME1, LIMK2, LIMS1, LIN37, LMBR1L, LPAR6, LRCH1, LRCH3, LRP6, LRRC61, LTB, LY6S, LYSMD4, LYST, MACF1, MADD, MAF1, MAFK, MALT1, MAML1, MAN1C1, MAP1LC3A, MAP1LC3B, MAP3K3, MAP4K2, MAP4K3, MAPRE3, MARF1, MARK2, MARK4, MARVELD1, MASP2, MAST3, MAU2, MBNL1, MBOAT4, MBP, MCL1, MCOLN1, MDM4, MDP1, MECP2, MED12, MED13L, MEF2A, MEF2D, MEIS3, METTL23, METTL27, MGA, MGAT4A, MIB2, MICALL1, MIDEAS, MIMS2, MINDY1, MINDY2, MKNK1, MLLT10, MLLT6, MLYCD, MNDA, MOB3C, MON2, MORN3, MOSMO, MPND, MPPE1, MRC1, MROH1, MSANTD2, MSI2, MSMP, MTMR12, MTMR3, MX2, MXD4, MYCBP2, MYL12B, MYLIP, MYO9B, N4BP2L1, NABP1, NAGA, NANOS1, NARF, NCK1, NCK2, NCLN, NCOA6, NEDD9, NEIL1, NEMP2, NEURL3, NEURL4, NFE2L2, NFIC, NFKBIA, NFKBID, NHLRC3, NIN, NIPAL1, NIPAL3, NLK, NLRC3, NLRC5, NMB, NMNAT2, NOD1, NOTCH2, NPB, NPFF, NPRL2, NR1D2, NR2C2, NR2F6, NRBP1, NRROS, NSD1, NSD3, NSG2, NUDT18, NUMB, NXPE3, OAS2, OASL, ORAI1, ORM2, OS9, OSBPL11, OSBPL7, OSTF1, OSTM1, OVGP1, OXR1, P2RY10, PABIR1, PACS1, PAIP1, PALM3, PARP10, PARP14, PARP16, PARP3, PARP4, PARP6, PARP8, PBXIP1, PCMTD1, PCMTD2, PCNX1, PCNX3, PDCD4, PDE4B, PDE4DIP, PDE7A, PDLIM5, PEAK1, PELI1, PER1, PET100, PEX11B, PEX11G, PFKFB2, PGAM2, PHETA1, PHF1, PHF20L1, PHF21A, PHF3, PHLDB3, PHYHD1, PI4KB, PIANP, PIAS1, PIAS2, PIGH, PIGV, PIK3CD, PIK3R1, PIK3R5, PIKFYVE, PIM2, PIM3, PINK1, PIP5K1A, PITPNC1, PITPNM1, PKN1, PLA2G4B, PLCB2, PLCXD2, PLD3, PLEKHM1, PLEKHM2, PLEKHN1, PLEKHO2, PMEL, PNPLA7, PNRC1, PPARD, PPCDC, PPM1K, PPOX, PPP1R15A, PPP1R16B, PPP1R9B, PPP2R5B, PPP2R5E, PPP3CC, PPP6R2, PRAM1, PRAMEF8, PRDM15, PRDM9, PRICKLE3, PRKCA, PRKCE, PRKCQ, PRMT2, PRXL2C, PSD4, PSKH1, PSME2, PTGER1, PTK2B, PTPN18, PTPRA, PTTG1IP, PWWP2A, PXMP4, PXYLP1, PYHIN1, QPRT, RAB11FIP4, RAB33B, RAB37, RAB3D, RAB4A, RAB5B, RAB5C, RABGAP1L, RALGAPB, RAPGEF2, RAPGEF6, RARA, RARRES2, RASA2, RASA3, RASAL3, RASGRP4, RASSF5, RBL2, RBM5, RBMS1, RCCD1, RCOR3, RFFL, RFX3, RFX5, RGL2, RGP1, RGS14, RGS2, RGS3, RHBDD1, RHEBL1, RIN3, RINL, RLN3, RNASEK, RNASEL, RNF111, RNF123, RNF13, RNF14, RNF144A, RNF166, RNF169, RNF31, RPL10, RPRD2, RPS27, RPS6KA1, RRAD, RRAS, RSRP1, RTN4RL1, RTP4, RUNDC3B, RUSC1, RXRB, S1PR4, SAG, SAMD9L, SAP25, SAT1, SAYSD1, SBF1, SCAI, SCAPER, SCARB2, SDCCAG8, SECISBP2L, SELENON, SELENOO, SELPLG, SEMA4A, SEMA4F, SENP7, SERF2, SERINC4, SERINC5, SERPINI1, SERTAD2, SESN3, SFI1, SFN, SFT2D2, SFXN3, SGK1, SGMS1, SGSH, SH2B1, SH2B3, SH2D3C, SH3KBP1, SIDT1, SIKE1, SIPA1L3, SIRPA, SIT1, SKI, SLC12A9, SLC25A45, SLC26A11, SLC27A6, SLC28A2, SLC2A9, SLC35A5, SLC35D2, SLC35D4, SLC35F6, SLC36A1, SLC37A1, SLC37A3, SLC38A9, SLC41A1, SLC45A4, SLC46A3, SLC50A1, SLC8B1, SLC9A8, SMAD4, SMAD7, SMAP2, SMARCA2, SMCR8, SMG1, SMIM14, SMIM19, SMPD1, SMPDL3A, SMURF2, SNAPC4, SNTB1, SNX33, SOCS1, SORL1, SP100, SP110, SP4, SPATA1, SPATA13, SPICE1, SRGN, SSH2, STAT2, STAT6, STIM1, STK10, STK17B, STK25, STK38, STX16, STX1A, STX4, SUN2, SUSD2, SYNE1, SYNJ2BP, SYTL1, TAF7, TAGAP, TAGLN, TAOK2, TAOK3, TAPBPL, TASOR, TBC1D1, TBC1D10C, TBC1D14, TBC1D17, TBC1D20, TBC1D22B, TBC1D8B, TBC1D9B, TBX6, TCAIM, TCN2, TCP11L2, TEC, TEF, TEN1, TENT5A, TESC, TESK1, TESPA1, TGFBI, TGFBR1, TGIF2, TGM2, TGOLN2, THAP3, THEMIS, THTPA, THY1, TIPARP, TIPE1, TIPE2, TLE1, TLR6, TM6SF1, TMC6, TMC8, TMCC1, TMEM127, TMEM167B, TMEM38B, TMEM50A, TMEM63A, TMEM63B, TMEM64, TMEM71, TMEM9B, TMOD4, TMX3, TNFAIP3, TNFRSF18, TNFRSF25, TNFSF10, TNK2, TNNT3, TNRC18, TNRC6B, TNRC6C, TOB1, TOB2, TOR4A, TPP1, TPRA1, TPRG1L, TPST2, TRAF3IP3, TRAF5, TRIM11, TRIM14, TRIM21, TRIM26, TRIM3, TRIM33, TRIM62, TRIM65, TRIP6, TRPM4, TSLIG3C, TSPAN5, TSPO, TSPYL1, TSPYL2, TSPYL4, TTBK2, TTC17, TTC38, TTF1, TTYH3, TUBB6, TUG1, TUT7, UBA7, UBALD1, UBASH3B, UBC, UBE2D1, UBE2W, UBXN11, UBXN6, UCKL1, UCP2, UGCG, ULK2, ULK3, USE1, USP12, USP18, USP2, USP20, USP32, USP35, UST, UTRN, UVSSA, VAMP1, VAV3, VCAM1, VEZF1, VGLL4, VOPP1, VPS26C, VPS37B, VRK3, WBP1, WBP1L, WDR13, WDR20, WDR45, WDR81, WDTC1, WHAMM, WLS, XAF1, XPA, YJU2B, YPEL3, YPEL5, ZBP1, ZBTB2, ZBTB21, ZBTB24, ZBTB33, ZBTB40, ZBTB9, ZC3H6, ZC3HAV1, ZCCHC7, ZDHHC15, ZDHHC17, ZDHHC20, ZDHHC23, ZDHHC24, ZER1, ZFAND3, ZFHX2, ZFP36, ZFP36L1, ZFP36L2, ZFTRAF1, ZFYVE1, ZFYVE27, ZGPAT, ZKSCAN3, ZKSCAN7, ZKSCAN8, ZMYM2, ZMYM6, ZNF148, ZNF276, ZNF292, ZNF394, ZNF638, ZNFX1, ZNRF2, ZNRF3, ZSCAN18, ZSCAN20, ZSCAN26, ZSCAN29, ZSWIM6, ZSWIM8

Column: pone.0272017.s003.xlsx-Day5_0_4_Bottom-TFRC
Caption: to regulate them. A full list of genes for each path is provided in **S3**  Tables of genes in each path of the Adrb2+/+ SMARTS model.(XLSX)  Click here for additional data file
Genes (1119): AAAS, AARS2, AARSD1, AATF, ABCB7, ABCB8, ABCE1, ABCF1, ABCF2, ABHD14A, ABHD17C, ACACA, ACAD9, ACAT2, ACSL5, ACTB, ACTL6A, ACYP2, ADH5, ADPRH, ADSL, AGPAT5, AHCY, AHSA1, AIMP1, AIMP2, AK2, AK6, AKAP1, AKIP1, ALAD, ALDH18A1, ALDH7A1, ALDOA, ALG3, ALG8, ALKBH1, AMPD2, ANAPC1, ANGPTL2, ANP32B, ANP32E, AP1S1, AP2S1, API5, APIP, APRT, ARHGAP21, ARHGDIA, ARHGDIG, ARHGEF39, ARL3, ARL6, ARL6IP4, ARL6IP6, ARMC1, ARMC6, ARPC1A, ASF1A, ASH2L, ATIC, ATP5F1A, ATP5F1B, ATP5F1C, ATP5IF1, ATP5MC1, ATP5MC3, ATP5ME, ATP5MK, ATP5PB, ATP5PF, ATP5PO, ATPAF2, BAD, BAG2, BANF1, BCAP29, BCKDK, BCL7C, BNIP1, BOLA1, BOLA3, BOP1, BRD7, BRI3BP, BRIX1, BUB3, BUD23, BYSL, C1D, C1QBP, CACYBP, CAD, CALM3, CANX, CAPRIN1, CARM1, CARS1, CASP8AP2, CBR4, CBX1, CBX3, CBX5, CCDC124, CCDC138, CCDC18, CCDC38, CCNB1IP1, CCNH, CCT2, CCT3, CCT4, CCT5, CCT6A, CCT7, CCT8, CDC123, CDC16, CDC23, CDC25A, CDC7, CDCA4, CDK2AP1, CDK4, CDT1, CDV3, CENPT, CENPV, CEP43, CEP72, CEP76, CEP78, CEP85, CETN3, CFAP20, CFL1, CHCHD1, CHCHD4, CHEK2, CHORDC1, CIAO2A, CIAPIN1, CIB1, CINP, CISD1, CISD3, CLCC1, CLHC1, CLNS1A, CLPB, CLPP, CLUH, CMC2, CMSS1, CNIH1, CNOT9, CNPY2, COA3, COMMD1, COMT, COMTD1, COPS3, COPS4, COPS5, COPS7B, COPS9, COQ3, COQ4, COQ5, CORO1C, COX19, COX5A, COX5B, COX6B1, COX7A2, COX8A, COXFA4, CPOX, CPPED1, CPSF2, CPT2, CRELD2, CRLS1, CRYZ, CS, CSE1L, CSNK2B, CSRP1, CSTF2, CTC1, CTPS1, CUL2, CWC27, CWF19L1, CYC1, CYP11A1, CYP20A1, DARS1, DARS2, DBI, DCAF13, DCK, DCPS, DCTD, DCUN1D5, DDB1, DDOST, DDX1, DDX18, DDX20, DDX21, DDX27, DDX39A, DDX39B, DDX56, DEF8, DENR, DERA, DESI1, DHCR24, DHPS, DHRS13, DHRS4, DIS3, DKC1, DLAT, DLD, DMWD, DNAJB11, DNAJC2, DOC2A, DOHH, DPAGT1, DPY30, DRC4, DRG1, DRG2, DROSHA, DTD1, DTD2, DTYMK, DUS4L, DUSP22, DYNC2I2, DYNLL1, DYRK3, E2F4, EBNA1BP2, EBP, ECD, ECE1, ECHS1, ECSIT, EEF1AKMT1, EEF1AKMT2, EEF1D, EEF1E1, EFTUD2, EHD2, EIF1AD, EIF1AX, EIF2A, EIF2B1, EIF2B3, EIF2B4, EIF2B5, EIF2S1, EIF2S2, EIF3B, EIF3C, EIF3D, EIF3I, EIF3L, EIF3M, EIF4E, EIF4E2, EIF4ENIF1, EIF4G1, EIF4H, EIF5A, EIF5B, EIF6, ELAVL1, ELOC, ELOF1, ELP1, ELP5, ELP6, ENO1, ENOPH1, EPRS1, ERGIC1, ERH, ERI1, ERLIN1, ESD, ETFA, ETFB, EXOC3L1, EXOSC2, EXOSC3, EXOSC7, EXOSC8, EXOSC9, FAM111A, FAM162A, FAM216A, FANCB, FANCI, FANCL, FARSB, FASN, FASTKD2, FASTKD4, FBL, FBXO45, FDX1, FKBP2, FKBP3, FKBP4, FLNB, FTSJ3, FUBP1, FUBP3, FUS, FXN, G3BP1, GALK1, GAR1, GART, GAS2, GATAD1, GATM, GCSH, GEMIN2, GEMIN5, GEMIN6, GEN1, GET1, GET4, GFM1, GFM2, GINS3, GLRX3, GLRX5, GMDS, GMPS, GNL3, GOT2, GPSM2, GRPEL1, GRSF1, GRWD1, GSPT1, GSS, GSTT2, GTF2A2, GTF2F2, GTF2H1, GTF2H3, GTF2H4, GTF2H5, GTF3A, GTPBP10, GUSB, GYG1, GYPC, H1-10, HADH, HARS1, HAT1, HAUS1, HAUS7, HAUS8, HCFC1, HDAC2, HDDC2, HDGF, HDLBP, HEATR1, HEATR3, HIKESHI, HINT1, HIRIP3, HMBS, HMGA1, HMGB3, HMGN2, HMOX2, HNRNPA2B1, HNRNPAB, HNRNPC, HNRNPM, HNRNPR, HNRNPU, HPRT1, HRAS, HSD17B12, HSP90AA1, HSP90AB1, HSPA14, HSPA4, HSPA4L, HSPA9, HSPB6, HSPD1, HSPH1, HTRA2, HUS1, HYOU1, HYPK, IARS1, IDH3A, IFT22, IFT57, IL33R, ILF2, IMMT, IMPA1, IMPDH2, INO80C, INO80E, INTS10, INTS2, INTS7, IPO11, IPO7, ISYNA1, ITPA, ITPRIPL1, KARS1, KATNBL1, KGD4, KHSRP, KLHDC4, KLHL27, KMT5A, KPNB1, KYAT3, LACC1, LAGE3, LAP3, LARP1, LARP1B, LARP7, LARS1, LCTL, LDHA, LGMN, LHPP, LIAS, LIN9, LMAN1, LMNB2, LONP1, LOXL3, LRFN4, LRP8, LRPPRC, LRRC40, LRRC59, LSM2, LSM3, LSM4, LSM5, LSM6, LYAR, MAGED1, MAGT1, MANF, MAOA, MARCKSL1, MAST2, MAZ, MCM2, MCMBP, MCTS1, MDH1, MDH2, MECR, MED18, MED21, MED9, MEMO1, METAP1, METAP2, METRN, METTL5, MICU1, MIF, MIPEP, MIX23, MLEC, MLF2, MMACHC, MMADHC, MMGT1, MMUT, MND1, MOGS, MORF4L2, MORN2, MORN4, MPHOSPH6, MRE11, MRPL1, MRPL11, MRPL12, MRPL13, MRPL15, MRPL16, MRPL17, MRPL18, MRPL2, MRPL20, MRPL22, MRPL27, MRPL28, MRPL3, MRPL35, MRPL36, MRPL37, MRPL39, MRPL40, MRPL42, MRPL44, MRPL45, MRPL46, MRPL47, MRPL48, MRPL51, MRPL52, MRPL54, MRPL58, MRPS11, MRPS12, MRPS15, MRPS16, MRPS18A, MRPS18B, MRPS18C, MRPS2, MRPS21, MRPS22, MRPS27, MRPS31, MRPS35, MRPS5, MRPS7, MRTO4, MSH6, MSL3, MSTO1, MTAP, MTCH1, MTCH2, MTFP1, MTG1, MTHFD1, MTHFD1L, MTMR9, MTRF1, MTX1, MTX2, MYCN, MYG1, NAA10, NAA20, NAA38, NAA50, NAF1, NANS, NAP1L1, NARS1, NAT10, NCBP1, NCBP2, NDC1, NDE1, NDUFA10, NDUFA11, NDUFA12, NDUFA5, NDUFA8, NDUFA9, NDUFAB1, NDUFAF1, NDUFAF2, NDUFAF6, NDUFAF7, NDUFB10, NDUFB2, NDUFB6, NDUFB8, NDUFB9, NDUFC1, NDUFC2, NDUFS4, NDUFS5, NDUFS8, NDUFV1, NDUFV2, NEDD8, NEFH, NEK4, NELFA, NELFE, NFS1, NFYB, NHP2, NIP7, NKAIN1, NMD3, NME1, NME3, NME6, NME7, NMT1, NOA1, NOC4L, NOL10, NOL11, NOL7, NOLC1, NONO, NOP56, NOP58, NPLOC4, NPM1, NSUN2, NTMT1, NUCKS1, NUCLEOLIN, NUDC, NUDCD1, NUDCD2, NUDT1, NUDT16L1, NUDT19, NUDT2, NUDT5, NUP107, NUP133, NUP155, NUP160, NUP205, NUP37, NUP42, NUP43, NUP54, NUP62, NUP85, NUP88, NUP93, NUP98, NXT1, OLA1, ORC2, OSTC, OTUD6B, OXCT1, OXNAD1, PA2G4, PABPC4, PAFAH1B3, PAICS, PAOX, PARK7, PARL, PARP1, PAXIP1, PBDC1, PCNA, PCSK4, PCYOX1L, PDAP1, PDCD5, PDF, PDHX, PDIA3, PDIA5, PDIA6, PDK3, PDSS1, PDZD11, PDZD9, PEBP1, PELP1, PEX7, PFAS, PFDN1, PFDN6, PFKL, PGD, PGK1, PGP, PHB2, PHF5A, PHGDH, PIGF, PINX1, PITRM1, PKM, PLAA, PLRG1, PMPCA, PMPCB, PNO1, POC1B, POLA2, POLD1, POLD2, POLD3, POLDIP2, POLE2, POLE3, POLH, POLR1A, POLR2B, POLR2E, POLR2F, POLR2G, POLR2H, POLR2I, POLR2J, POLR3K, POMP, POP1, POP5, PPAT, PPID, PPIF, PPM1G, PPP1R7, PPP1R8, PPP5C, PRDM5, PRDX1, PRDX2, PRDX3, PRELID1, PRELID3B, PRKCI, PRMT1, PRMT5, PRMT7, PRPF19, PRPF31, PRPS1, PSMA1, PSMA2, PSMA3, PSMA4, PSMA5, PSMA6, PSMA7, PSMB2, PSMB3, PSMB4, PSMB5, PSMB6, PSMB7, PSMB8, PSMC1, PSMC2, PSMC3, PSMC3IP, PSMC4, PSMC5, PSMC6, PSMD1, PSMD11, PSMD12, PSMD13, PSMD14, PSMD2, PSMD3, PSMD5, PSMD6, PSMD7, PSMD8, PSME3, PSMG1, PSMG2, PSMG3, PSPC1, PTCD3, PTGES3, PTGR1, PTMA, PTPA, PTPMT1, PTPRS, PTRH1, PTRH2, PUSL1, PWP1, PYCR3, RABGGTB, RABL3, RAD1, RAD18, RAD21, RAD23B, RAN, RANBP1, RANGAP1, RARS1, RAVER1, RBBP4, RBBP7, RBL1, RBM14, RBM17, RBM8A, RBMX, RBMX2, RCC2, RDX, REXO2, RFC2, RIDA, RIOX2, RMDN3, RMI2, RNASEH2A, RNF126, RNF168, RNF26, RNMT, ROGDI, RPA1, RPA3, RPAP3, RPF2, RPGRIP1, RPIA, RPL26, RPL27, RPL30, RPL41, RPN1, RPP30, RPP40, RPS19BP1, RPS27A, RPS27L, RPS29, RRP12, RRP15, RRP1B, RSL1D1, RTCA, RTN3, RUVBL1, RUVBL2, RWDD1, RWDD2B, RWDD4, RYK, SAC3D1, SAE1, SAMD1, SAMM50, SAR1B, SARS2, SCARB1, SCCPDH, SDHB, SDHC, SDHD, SEC13, SEC61B, SEH1L, SEPHS1, SERBP1, SET, SF3A1, SF3A3, SF3B3, SF3B4, SF3B5, SFPQ, SFXN1, SHMT2, SHQ1, SIGMAR1, SKA2, SKIC8, SLC12A2, SLC16A1, SLC1A4, SLC25A10, SLC25A3, SLC25A39, SLC25A4, SLC25A5, SLC29A1, SLC29A2, SLC33A2, SLC35B1, SLC39A6, SLC39A8, SLC7A1, SLC7A3, SLC7A5, SLC9B2, SLIRP, SMARCB1, SMARCC1, SMC1A, SMC3, SMCO4, SMN1, SMPD4, SMYD2, SNRNP25, SNRNP27, SNRNP35, SNRNP40, SNRPA, SNRPA1, SNRPB, SNRPB2, SNRPC, SNRPD1, SNRPD2, SNRPD3, SNRPE, SNRPF, SNRPG, SOD2, SPAG7, SPATA24, SPATA7, SPCS3, SQLE, SRP19, SRSF1, SRSF10, SRSF2, SRSF9, SSBP1, SSNA1, SSR1, SSR2, SSRP1, SSX2IP, ST13, STARD7, STIP1, STOML2, STRAP, STT3A, SUCLA2, SUCLG1, SUPV3L1, SUV39H1, SUZ12, SWI5, SYNCRIP, TADA2A, TAF11, TAF9, TAMM41, TARDBP, TARS1, TARS2, TARS3, TBC1D31, TBCA, TBCB, TBL3, TCEAL9, TCERG1, TCP1, TDP1, TFAM, TFDP1, TFG, THAP12, THG1L, THOC3, THOC6, THOC7, THYN1, TIMCC, TIMELESS, TIMM13, TIMM17A, TIMM22, TIMM50, TIMM8B, TIMM9, TKT, TM9SF3, TMA16, TMCO1, TMEM107, TMEM126B, TMEM138, TMEM14C, TMEM183A, TMEM201, TMEM242, TMEM256, TMEM258, TMEM69, TMEM70, TNNT1, TNP2, TNPO1, TNPO3, TOMM22, TOMM40, TOMM5, TOMM6, TOMM70, TONSL, TOP1MT, TRAP1, TRAPPC1, TRIM28, TRIM59, TRIM7, TRMT5, TRMT6, TRUB1, TSFM, TSLIG3A, TSLIG3B, TSPAN6, TSSC4, TTC32, TTLL12, TUBB3, TUBB4B, TUBE1, TUBG1, TUFM, TXNL1, TXNL4A, TXNRD2, U2AF1, U2SURP, UBA1, UBA2, UBA52, UBAP2, UBE2E1, UBE2E3, UBE2L3, UBXN8, UCHL1, UCHL3, UCHL5, UCK2, UMPS, UNG, UPK1A, UQCC2, UQCR10, UQCR11, UQCRB, UQCRC1, UQCRC2, UQCRFS1, UQCRQ, USP1, USP14, USP39, USP5, UTP11, UTP14A, UTP18, UTP4, UTP6, VARS1, VAV2, VBP1, VCP, VDAC1, VDAC2, VDAC3, WARS1, WDR12, WDR18, WDR3, WDR36, WDR55, WDR75, WDR76, WDR90, XK, XPO1, XPOT, XRCC3, XRCC5, XRCC6, XYLB, YARS1, YBX1, YIF1B, YIPF2, YWHAB, YWHAE, YWHAH, ZBED3, ZC3HC1, ZDHHC6, ZMYND19, ZNG1A, ZNHIT1, ZNHIT3, ZNHIT6, ZNRD2, ZRANB2, ZRANB3, ZWINT

Column: pone.0272017.s003.xlsx-Day5_0_4_Top-PRPF38A
Caption: to regulate them. A full list of genes for each path is provided in **S3**  Tables of genes in each path of the Adrb2+/+ SMARTS model.(XLSX)  Click here for additional data file
Genes (340): AARS1, ACADL, ACOD1, ACSF3, ACTR3B, ACVR1, ACY1, ADSS2, AGPS, AHCTF1, AKT1, ALDH16A1, ALG13, ALG6, ANAPC4, ANGPTL4, ANKRD52, AP1S3, APEX2, ARL1, ARMCX4, ASXL1, ATF1, ATG7, ATG9B, ATP2A2, ATP6V1A, AZIN1, B4GALT2, BAK1, BANK1, BAZ1A, BEX2, BLVRA, BRCC3, BTBD10, C3, CADM1, CAMK2N2, CAMP, CAPSL, CAPZA2, CASS4, CCAR1, CCDC6, CCZ1, CD19, CD22, CDC27, CDC34, CDCA7L, CDK8, CEP152, CEP57, CEP83, CFAP91, CFB, CIDEB, CKAP5, CLEC6A, CLEC7A, CLIC1, CLTC, CNEP1R1, CNIH4, CNOT6, CNTF, COPRS, COPS2, CORO7, CORT, CTNNA1, CTSB, CWC15, CXCL13, CYB5R1, DCLRE1A, DEGS1, DEK, DERL2, DESI2, DGAT2, DHX9, DIPK1B, DUSP16, DUSP9, DYNLL2, DYNLT2B, DZIP3, ECH1, ECHDC2, EED, EFCAB11, EGR4, EIF2AK2, EIF5A2, EPN2, ERCC1, ERO1A, ETAA1, ETF1, ETV4, EXPH5, FABP5, FAIM, FAM133B, FAM185A, FANCD2OS, FAR1, FAR2, FAU, FCHO1, FDXR, FKBP1A, FKBP7, FLNB, FMR1, FNIP1, FOSL1, FZR1, GAS2L3, GCFC2, GCNT1, GDE1, GDI2, GLMN, GMFB, GNAI1, GOLT1B, GPAA1, GPR65, GPRC5A, GRHL1, GSTO1, GTF3C5, GTSF1, HACD3, HAUS3, HAUS6, HCN2, HDC, HLF, HMGN3, HNRNPA3, HOOK2, HPDL, HPSE, HSD17B7, HSP90B1, HTRA4, IGF2BP3, IGSF8, IL1R2, IL6, INTS12, INTS8, IRF5, ITPR1, JADE1, JAM3, JAZF1, KCTD9, KDM2B, KDM8, KPNA3, LCP1, LEO1, LHFPL2, LIN54, LMF2, LRBA, LRRC49, LRWD1, LSR, LUZP1, LXN, M6PR, MALSU1, MBD2, MCPH1, MED31, MED7, MGAT1, MID2, MIF4GD, MMD, MOB1B, MPI, MPZL2, MRPL4, MTREX, MYCBP, MYEF2, MYO19, MYO1C, NAA15, NAA16, NAGPA, NAMPT, NETO2, NHLRC2, NIPA2, NLN, NMRK1, NOP9, NPAT, NPDC1, NVL, ODC1, ODF2L, OSGIN2, OSR2, PACSIN2, PANX1, PAQR3, PARP2, PAX5, PCDHGC3, PCDHGC4, PDCD1LG2, PDIA4, PELO, PGRMC1, PHLDB1, PI4K2B, PLA2G2D, PLA2G7, PLAGL1, PLAU, PLEKHA2, PLP2, PLPP2, PLPP5, PNP, POC5, POGLUT2, POP4, PPFIBP1, PPIG, PPIP5K2, PPP2R3C, PPP3CA, PRKAR2A, PRPF40A, PTBP2, PTPN9, PUS10, RAB34, RAB39B, RAF1, RAPGEF5, RAPSN, RBM15, RECQL, REEP2, REEP4, RHOT1, RIPK2, RIPK4, RNF149, RNH1, RPL39L, RPS6KA6, RRBP1, RTEL1, S100A3, SAP30, SASS6, SAXO6, SCD, SELENOI, SEMA4C, SEMA6B, SH3BP4, SLC16A3, SLC19A2, SLC1A5, SLC33A1, SLC35F2, SLC38A1, SLC4A8, SLC75A1, SMARCA5, SMS, SNF8, SNX16, SNX8, SPATS2, SPIN4, SREK1, SSB, ST6GALNAC4, ST6GALNAC6, STAP1, STK35, SUN1, SUV39H2, SYNGR2, SYPL1, TACC1, TANC2, TFF1, TG, THOC1, TLCD1, TLCD2, TMEM109, TMEM126A, TMEM238, TMEM39A, TNFAIP1, TNIP1, TOP1, TPBG, TPM1, TRDMT1, TRIM66, TUBA1C, TUBGCP2, TWF1, TXNDC17, TYW5, UAP1, UBA6, UBE2T, UFSP2, USP44, UXS1, VAMP7, VPREB3, VPS36, WDR31, WHR1, WNT10B, XPNPEP1, YTHDC2, ZCCHC3, ZDHHC21, ZMPSTE24, ZW10
